Paper: PMC12455940
Gene lists read by software from the paper's tables and supplementary files (Rummagene). Names were converted to human gene symbols, whatever the organism studied; row order is not kept.

Column: jvi.01270-25.nxml-TABLE_1-Protein
Genes (5): ANXA2 H2BC21 HSP90B1 PDIA3 TRIM21
